Source: Rummagene, which extracts columns of genes from supplementary tables. Genes are given as human symbols even where the study used another organism, and not in the table's order.

Genes (27): ACTR2, ALDOA, APOC3, ARF1, CFL1, CORO1A, EHD3, ENO1, F11R, FERMT3, FLNA, GAPDH, GNAI2, GNAQ, HLA-DRA, ILK, ITGA6, ITGB3, LIMS1, MPIG6B, PFN1, PLEK, PPIA, PTPRJ, TAGLN2, TLN1, TUBB
Column: fmicb-12-800807.nxml--Gene
Caption: in the Venn diagram (Figure 2A). Bioinformatics analysis of proteomics shows that there were 12**3**  List of 30 down-expressed proteins with significant interesting in exosomes from ATB patientsAPOC3HEL-S-162ePHLA-DRAGNAI2CD36ITGA6HEL-S-17HLA-APFN1ITGB3TUBBHEL-S-28CORO1AHEL-S-87pGNAQF11REHD3ARF1HEL-S-69pC6orf25TAGLN2PTPRJPLEKLIMS1FERMT3TLN1FLNAHEL-S-15ACTR2

Paper: PMC8770970
